Paper: PMC11604697
Source: Rummagene, which extracts columns of genes from supplementary tables. Genes are given as human symbols even where the study used another organism, and not in the table's order.

Column: 125_2024_6261_MOESM1_ESM.pdf-1-CTCFMAFK
Genes (29): JUNB, REST, HNF4G, KLF11, TCF12, NFYC, THAP11, THRB, NR2F2, VEZF1, ETS1, ELF4, SOX13, ZNF282, NRL, JUN, KLF9, JUND, USF2, CREB1, KLF16, RFX3, PKNOX1, ESRRA, PBX2, SRY, E2F4, NR2F6, FOSB

Column: 125_2024_6261_MOESM2_ESM.xlsx-ESM_Table_5-implicated_gene_name
Genes (607): PFN1, CFAP97, NEMP1, GMEB1, TUFM, ABCC5, CENPU, NME9, SINHCAF, ATP5PB, FADS3, PDE8B, FXR2, UBAP2, CBX4, DDX20, INAFM1, NACA, ATP6V1C1, TSEN15, ERMN, REXO1, CYB5D1, BBC3, H2AC7, MTMR11, VPS45, AAMP, SGCB, CFAP69, PPP3CC, XTBD1, ZNF19, CSNK1G3, PLIN1, RIF1, ZBTB39, TMEM258, MYO19, TNFRSF25, PDLIM2, RNF167, SRSF6, MEIS3, CASR, COPG2, VPS25, PPIF, MSL2, PSMC3IP, FITM2, HNF1B, COPS7A, UIMC1, CDC20B, TPD52L1, SPATA18, CD44, SERINC4, HELT, CEP85, HMGB1, IKZF3, MYEOV, WASF3, CCNYL1, TM4SF1, NPC1, CARD9, ACP1, EIF4E3, MRGBP, MKRN2OS, RASA1, P2RX1, BCDIN3D, BECN1, CCND1, ATG16L2, LRCH4, UBE2D3, BBIP1, CTDSP1, H2AC19, SPNS1, ATP5F1B, MEST, TCF4, LRFN2, SYT8, NAA38, NFKB1, EIF4A1, CRB2, PPARG, SIN3A, PRMT1, CPN1, RBM20, UBXN7, NCOA7, MAD1L1, HEY2, PLEKHG5, OGFOD1, PENK, SLC9B1, UCKL1, RAP1A, SUMO1, LTBP3, SLC39A8, FAIM2, PPP1R1B, DCAF16, RAB1A, NPR2, ARAP1, GPR162, TUBGCP4, EML2, REG4, MAP1A, ATP1B2, SGK2, ADM5, CPT1C, RHOBTB2, MTREX, GPSM1, OGFOD2, RTN2, CD68, ZNHIT3, CALR, PGAM2, VWA5B2, ACER3, MYO5A, WDR76, ANAPC1, YKT6, ADORA3, H2BC3, AQP2, SLC1A5, SYN2, PNKD, TRAPPC3, SAMD10, RABGAP1, GRK6, TLN1, SHBG, ANPEP, ARSB, TCF12, CERT1, FCHSD2, TIGD3, RGL1, SLC25A11, RPS10, ARMH4, YY1AP1, C1D, ONECUT1, POLM, AKTIP, DBR1, ACER2, INCENP, SLC22A1, MERTK, PPIC, TSEN2, H3C2, NLGN1, LCORL, THOC7, SLC5A4, AQP5, TPM2, RPS25, FADS1, SLCO2B1, TENT5C, ASCC2, MAN2C1, FRAT2, NOL9, RRAS2, SERF2, LPAR5, SIDT1, WDR41, SHOC2, PICK1, HDDC2, H2BC5, INKA2, KRTAP5-6, DMPK, CHD3, VIL1, CDK8, SSMEM1, TRMT11, ERCC1, ANKRD29, PTGES3, LMBR1, DHRS11, TOM1, RNF11, FAM221B, ARMS2, TAF12, SDR9C7, TMEM209, ZNF593, ARPC2, ESYT3, ELOC, PDYN, C17orf107, ZSCAN29, DRC12, SRP54, TP53, SH3YL1, H2AC20, PLPP1, OR8J3, NME5, METTL21A, TTPAL, MYO1A, H1-2, MCM3AP, PELP1, PDSS2, MSMP, PRPF6, CPA2, TKFC, CDCA3, SH3BGRL3, FARSA, CDK12, EIF5A2, CREB3, SAT2, RCN3, H2AC6, CEP41, PCNX3, PRRG2, VPS11, PIGV, PEBP4, RGS19, YBEY, MAP3K1, FAM110D, NR2C1, PALD1, DOC2A, ZNF891, SNX25, MYCBP, TSHZ3, SPRED2, EVA1B, ATXN7, RBM43, USPL1, C7orf33, RRAGA, NDUFAF6, CFAP418, TCF3, KCNK7, SNX32, CPA5, PLEKHH3, CATIP, ABHD4, PCOLCE, NCKAP5L, FBXO24, FGFR4, ASGR1, H4C8, FBXO2, SNUPN, CPA1, BAZ1A, HYPK, CHRNE, ALG3, AXDND1, ENO3, LAMC1, C1orf232, CRYGS, MACF1, OR8I2, CCDC107, LRRC66, AGFG2, ZDHHC19, GIPR, RUSC1, H2AC18, TSPO2, MYRF, WDR72, FDPS, SLC7A7, H3C4, CFL2, ZNRD2, POLK, WRAP53, CDIPT, IMP3, SF3B4, MIER3, MTNR1B, DAGLA, ACTR2, THAP3, PRPF18, MAP3K11, RDH10, PABPC4, CPA4, ELL3, KLHL21, AP3S2, DNMBP, TMEM160, ARID5B, CHMP2B, H4C5, FST, DHX29, CHD4, PLEKHA1, SH2B1, ZBTB26, TAT, ACSL1, H4C3, WNT11, PRDM6, YTHDF2, SNAPC4, SLC11A1, PSME3, TNFAIP6, OTUD7B, EIF2B5, PIANP, SIPA1, ZNF384, CLK2, GBA2, SETD9, CHD9, NRBF2, SLC25A4, STAT6, HCN3, MNX1, C3orf38, ENTREP3, ACKR5, MFAP1, WDR77, ZBTB6, XRRA1, SLC1A4, KDM6B, BEND3, UQCR11, SPACDR, GGNBP2, OPRL1, ZFP36L2, TAS1R1, NAP1L5, BDH2, IGF2, ALKAL2, FAM89B, GCK, HMBS, GPBP1, MAP2K7, WDR5, FBXO44, BCL2, CDKN2B, BOLA1, P2RX7, NFATC2IP, CISD2, LAMA3, ANKDD1B, SLC51A, CAMTA2, VASP, DMTN, SV2A, H4C4, MESP1, TMEM70, SNX24, EZH1, ANP32E, TMBIM1, EHBP1L1, ATP8B3, LAG3, TAC3, SAXO1, H3C14, H1-6, MYL7, ZBED3, NUDT21, PHF3, RPL7, EZH2, PITPNM2, SCYL1, TIMP4, PIGW, C8orf58, UBE2L5, CCL16, LYZL6, FTH1, BEST1, CKB, GAPDH, STARD10, ABCB9, PTGS1, DDX52, R3HDML, JMJD1C, CGGBP1, FIMP1, TMEM88, ING4, AQP6, NCAPG, BCAR1, VGLL3, NUDT3, OMP, TMIGD3, ARL4D, SLC9B2, RPS10-NUDT3, INHBA, SPCS2, STIMATE, ZBTB48, PDIK1L, IFT52, C1orf21, PPP4R3A, NPAS1, NEU3, C1orf162, CFL1, DCAF5, RNF6, USP5, BRD3, PLEKHO1, IER2, BMAL1, STX10, VSIG10, LRP1, PDCD4, MBD3, RBL2, ATP2A1, TNNI2, CENATAC, RGP1, CNOT9, CDKN2C, L3MBTL1, PCYT1A, ARPC5, SPRY2, RABEP2, BPNT2, SPAG8, TMEM8B, CABLES1, KIAA2012, RFC5, STRBP, FADS2, CA9, SOX15, MRAS, ESPN, GPR4, IFFO1, ZNF10, TSC22D2, ATXN2L, NAB2, REEP3, WDR3, RNF168, ARMC8, SOAT1, AEBP1, VPS37B, CD19, MYBL2, BIN3, FEN1, OXA1L, H3C3, SLC25A45, OR5AS1, H1-4, TRAPPC4, TP53BP1, PDE3B, RPS21, ANKFY1, PSMA3, VEGFA, SPAG7, CABLES2, SFTPC, DNLZ, COLGALT2, BEND7, H2AC4, PPM1N, ATP6V0A2, COL9A3, SLCO4A1, H2BC21, COMMD2, DGKD, RPS13, DDB1, FBXL22, ZEB2, NOSIP, OSR1, WWTR1, PHF13, PSMA1, MRPL21, FZD5, RC3H2, LAT, DNAJB6, H2AC21, AHNAK, GDAP2, ZFPM1, H2AX, MRM1, RBBP5, OPA3, APOBEC4, ZBTB38, USP37, PKLR, PLEKHF2, HES2, IGHMBP2, STIMATE-MUSTN1, LSP1, HINT3, SLC39A14, SMC4, TSKU, MAP1LC3BP1, SORBS3, NOP2, NOM1, PEBP1, HINT2, SMCO4, DENND5B, TM4SF5, ARID4A, RAB3IL1, ZNF346, CEP68

Column: 125_2024_6261_MOESM2_ESM.xlsx-ESM_Table_7-geneSymbol
Genes (262): ZIC5, FEV, THRB, ZNF684, HES6, PPARG, NFIC, FOXI1, EGR1, TBX5, ATF2, POU4F2, ETV4, TFAP2C, ETV1, HSF2, PLAGL2, FOXO3, RFX2, CDX1, SPI1, FOXA3, JDP2, HES5, ELF3, TBX20, ZNF317, DMRTC2, NR5A1, TBX21, GLIS3, MEF2A, CREB3L1, NR1H4, TFDP1, RXRB, ZKSCAN5, KLF3, RREB1, ELK4, MTF1, REST, FOXO4, GLIS2, NR1D2, PAX9, LEF1, MEF2B, POU2F3, GLI3, ZNF682, ZFP42, EGR4, VEZF1, HOXD8, ZBTB26, TFAP4, SOX2, HNF4A, HOXD9, HSF4, ZNF740, FOXD1, TEAD4, ESRRA, SP4, KLF16, SP8, SIX2, THAP1, PROX1, KLF5, NFYA, FOXK2, TBX2, BARHL2, JUNB, RFX7, HIC2, ETV3, ERF, ZNF24, ZNF282, FLI1, CTCF, PAX5, FOXA1, EBF1, NEUROD1, ISL2, FOXO6, PLAG1, ASCL1, PPARD, KLF4, ZIC4, ESR2, PKNOX2, SOX21, ZIC1, KLF13, IRF8, TBX18, CDX4, TFAP2E, PRDM1, HES1, NFKB1, PKNOX1, TEAD2, RUNX1, NFE2L1, ZBTB14, IRF2, RFX4, GLIS1, NKX2-3, SOX18, EGR2, ZSCAN4, ERG, KLF11, FOXC2, SP2, IKZF1, KLF14, CREB3, IRF4, PRDM4, FERD3L, GATA6, KLF2, MAFK, CTCFL, SP1, IRF3, SP9, NRF1, ZBTB7A, BARX2, TGIF2, FOXP3, MAFF, POU2F1, NFATC3, HSF1, SOX14, MAFA, KLF6, ZNF75D, USF2, JUND, FOXH1, TFAP2A, FOXE1, IRF7, FOSL2, INSM1, NKX2-2, NR1I3, MAFG, FOXP1, SP3, ZNF460, PAX1, MAF, TBX6, MYOG, POU6F2, FOXK1, ETS1, RUNX3, NR1D1, POU3F4, BCL6B, GATA3, YY2, MEF2C, TEAD1, E2F7, YY1, EOMES, FOXL1, SREBF2, E2F4, HNF4G, NR2C1, FOXA2, GLI2, NHLH1, EGR3, ZNF528, RUNX2, SREBF1, MEF2D, ZBTB7C, FOSL1, RARA, NR3C1, ATF6, FOXF2, CENPB, TGIF1, E2F8, SOX13, TBX3, CREB3L4, TBX19, ZNF16, E2F1, MGA, KLF10, RXRG, ZNF410, CDX2, MAZ, TCFL5, ATF4, ZNF148, FOS, RFX5, TCF7L1, NFYB, E2F3, SOX8, ELK3, GATA1, NR2F2, THAP11, E2F6, NRL, IRF1, POU1F1, KLF17, USF1, IRF9, HES7, SPIB, NFE2, ZNF341, BACH2, TEAD3, ELK1, GFI1, ESRRB, KLF15, PBX3, RFX3, TFAP2B, NKX2-8, NFATC4, IRF5, XBP1, FOXG1, HOXB8, DMRTA2, NFYC, FOXP2, GSC, TBXT, KLF9, NR3C2

Column: 125_2024_6261_MOESM2_ESM.xlsx-ESM_Table_8-Transcription_Factor
Genes (272): E2F1, NFIB, NR3C1, RFX5, RFX3, TFDP1, FOXP2, RREB1, USF2, FOXO1, ZNF24, BCL6B, MAFK, ETV1, RUNX3, ESRRA, NR5A1, PKNOX1, FOSL2, GABPA, MEF2A, NR2C2, RFX1, FOXA1, SOX18, POU2F1, ZFX, ZSCAN4, KLF5, KLF1, NFIC, TFAP2B, ZNF140, ELK4, TEAD3, FOXF2, HNF4G, TGIF2, ATF2, SP4, POU2F2, ZBTB6, SREBF2, TCFL5, XBP1, CDX4, E2F6, THAP11, FOXK1, NFYB, E2F8, RUNX1, E2F4, CUX1, MGA, ATF6, RARB, TCF3, FOXC1, NR1H2, BATF, SREBF1, GLIS3, ZNF281, HNF1B, NFIL3, REST, TEAD2, ZIC2, SCRT2, SMAD3, SPI1, TBX3, ELK1, MEF2C, EGR2, HSF2, ERF, STAT5B, DMBX1, ELK3, REL, NFIX, NFATC3, FOXO4, FOXP1, NEUROD1, HIC1, EGR1, MTF1, AR, SNAI1, HLF, GLI2, FOSL1, MECOM, NRF1, HES2, SIX1, NRL, KLF6, JDP2, HNF1A, WT1, HOXD13, MEF2B, RORA, NR2C1, KLF12, MAZ, TCF7L2, ZBTB14, KLF16, PBX1, CEBPD, E2F7, ESR1, SP3, PRDM15, STAT1, NFKB2, YY1, GATA3, ELF3, KLF9, ETV6, THAP1, TBX2, GFI1, SRF, ELF2, KLF17, OSR2, SP2, ATF4, HNF4A, NFE2L1, LEF1, USF1, NFYC, SNAI2, MEIS2, EBF1, FOXJ3, TBX18, ZNF263, HOXA9, IRF5, MAFF, TEAD4, BHLHA15, THRB, E2F3, TBX21, ZNF274, FOSB, ZNF341, KLF4, TEAD1, RARA, PBX2, NR2F1, GLIS1, MEIS1, RELA, CREB3, NR4A1, ATF1, TP53, ZNF317, HSF1, FOXJ2, TCF4, NR2F2, STAT6, RELB, ZNF136, RXRB, CEBPG, ZKSCAN5, PROX1, ISL2, PRDM1, RFX7, IRF2, KLF11, TFAP4, ZNF449, TEF, ZNF740, FOXA3, IKZF1, KLF15, BACH1, NFE2L2, NR2F6, ONECUT1, KLF13, IRF4, BACH2, JUNB, SMAD4, MZF1, OSR1, ETV4, STAT3, ETS2, VEZF1, PAX5, ISL1, RXRA, CTCFL, IRF1, CEBPA, FOXK2, ZBED1, SOX6, ELF1, SRY, PBX3, NFATC4, ERG, ZBTB26, HES1, PPARG, STAT5A, JUND, NFE2, ETS1, ELF4, TCF12, STAT2, PRDM4, ZNF16, POU5F1, IRF3, MAFG, GATA1, KLF10, ZNF148, HIC2, ZNF460, NFYA, FOS, FOXA2, CREB3L1, IRF9, SCRT1, GFI1B, ZNF75D, JUN, ZKSCAN1, SOX13, ZBTB7A, TAL1, RARG, YY2, ZBTB33, NR5A2, ZNF384, CREB1, HSF4, TCF7, GLIS2, SP1, ZEB1, MEF2D, ZNF282, ZNF143, CTCF, POU6F1, NKX3-1

Column: 125_2024_6261_MOESM2_ESM.xlsx-ESM_Table_9-gene_name
Genes (181): IMP3, SLC7A7, ETV5, TMEM106B, COLGALT2, PDE8B, PLEKHA1, ARAP1, KLHL21, ABCC5, DMGDH, LDHB, YKT6, ANKDD1B, OPA3, SHBG, CYTH1, NUS1, FADS2, TSEN15, CEP68, XRRA1, OTULINL, STEAP2, GRID1, SLCO4A1, CTTNBP2, KDM6B, CGGBP1, WDR41, ARID4A, RABEP2, CDK12, PDIK1L, RMC1, RAB1A, CCDC92, SMCO4, BMPR2, VPS11, MACF1, ATP1B2, HMGB1, TMEM258, ZBED3, ACSL1, AEBP1, RFLNA, ONECUT1, CCND1, BAK1, CFAP69, EIF5A2, BRD3OS, DCUN1D4, HEY2, RFC5, ZBTB26, ITGA1, BEND7, ZBTB38, DCAF16, AMFR, USP48, COPB1, RBL2, IGF2BP3, CDH7, EIF4A1, LCORL, FADS1, PTGFRN, TCEA2, IL34, TSKU, YTHDF2, CUL1, SNAPC4, PRIM1, ABCB9, ZNF10, CASR, SIN3A, EML2, RAMP2, PI16, TP53, PLEKHM3, ATXN7, PCBD1, TRIM59, SLC2A2, PNKD, GCK, SLC12A8, LRRC66, MEST, TSHZ3, WRAP53, BBIP1, CPA1, MRAS, TENT5C, TFRC, ALG10B, NKX6-3, TCF3, MYO5C, FST, FCGRT, SF3B4, FEN1, PTPN9, USP44, JADE2, SPRED2, CCND2, PIGC, REG4, THADA, GPSM1, EP400, SV2A, SINHCAF, PELO, MYO19, BEND3, KSR2, PITPNM2, SMIM29, MAFF, CCAR2, ZNF664, FRAT1, ZNHIT3, MTOR, IFT52, CAMK2B, GIPR, HSD17B6, MNX1, BEST1, ANKRD28, C17orf58, FBRSL1, PANX2, CPNE4, JMY, INKA2, MYRF, GPR4, CRY2, UBE3C, CEP120, COBLL1, GBA2, RNF6, CDKN1B, MYL7, FGFR4, EVA1B, SLC22A3, AKTIP, SETD9, CDKN2C, SLC16A11, NMI, TP53INP1, ZNF654, GMEB1, AZIN1, CHD4, NDUFAF6, PKLR, LTBP3, EYA1, TCF4, SLC39A8, NLGN1, PRC1, ATP2A1

Column: 125_2024_6261_MOESM2_ESM.xlsx-ESM_Table_10-gene_name
Genes (92): DNLZ, RRAGA, ATP6V0A2, CRY2, DCUN1D4, ETV5, USP44, PLEKHA1, XTBD1, LCORL, TLCD3B, ABCC5, SAE1, JMY, SPATA18, CYB5D1, DMGDH, LRRC66, CDIPT, SPRED2, ACSL1, CD19, PTGFRN, IGF2BP3, CARD9, TP53INP1, RBL2, SGCB, CAMK2B, SLC22A3, CTTNBP2, PITPNM2, RABEP2, GPBP1, CCDC92, ABCB9, RGS19, NCAPG, ATXN2L, WDR41, C17orf58, ARAP1, TCEA2, PDE8B, TCF4, GPSM1, THADA, PANX2, MNX1, SOX15, SLC7A7, P2RX1, SLC2A2, MEST, NFATC2IP, TUFM, SETD9, SMCO4, CEP68, DCAF16, BEND3, RAD23A, LTBP3, CDKN1B, KDM6B, HMGB1, UBE3C, SNAPC4, SH2B1, ONECUT1, TMEM170A, OPRL1, ATP2A1, EIF2B5, CCND1, ZNF664, CPA1, OGFOD2, AKTIP, CCDC88C, RNF6, PTPN9, IMP3, RAB1A, NDUFAF6, SLC12A8, EML2, EIF2S2, ATP1B2, KSR2, SIN3A, SH3YL1

Column: 125_2024_6261_MOESM2_ESM.xlsx-ESM_Table_11-gene_name; 125_2024_6261_MOESM2_ESM.xlsx-ESM_Table_11-gene_id
Genes (37): RBL2, CISD2, PABPC4, TUFM, MAN2C1, UBE2D3, CEP68, AGFG2, PPIF, SV2A, SNX32, FDPS, NPC1, DOC2A, ABCB9, SH2B1, SNUPN, AP3S2, MEST, ZNF10, PLEKHA1, COPG2, LTBP3, YBEY, THAP3, MTMR11, NDUFAF6, TNFAIP6, OPRL1, SMCO4, RIF1, CALR, FADS3, XRRA1, DCAF16, RNF6, GPSM1

Column: 125_2024_6261_MOESM2_ESM.xlsx-ESM_Table_12-gene_name
Genes (169): DNAH10, ABCB9, BNIPL, MTCH2, SRCIN1, JAZF1, JMY, SYCE2, ABCC5, ZZEF1, MAPKBP1, NCR3LG1, DOC2A, FAM13A, L3MBTL2, ARHGDIG, PABPC4, RPAP1, TYRO3, SAXO1, ATP5MC1, CCNE2, IL34, SFMBT1, RASA4B, UBE3C, HNF1A, AP3S2, SYMPK, POLR2J2, DCUN1D4, NDUFAF6, ANK1, SIN3A, VPS33B, PTPN23, C1QTNF4, TPCN2, DMGDH, CEP68, FBRSL1, DNASE2, TMEM150C, PDIA2, RFT1, MARK3, AOC1, ST6GAL1, FARSA, SETD2, RPS6KC1, FAM167A, C12orf43, EVI2A, NBEAL2, MRPL18, SNF8, TH, GNAS, DSTYK, KLHL42, IGF2BP2, PRSS51, CCNH, SENP3, ECM1, FBXL13, RETREG3, CCDC92, MANBA, WFS1, TRMT61A, PITPNM2, NDUFS3, SAE1, PDGFC, PRDX2, CRY2, FAM234A, SLX4, SLC22A3, HOOK2, HSD17B12, ERI1, HMGB1, HOXA5, IFT38, RBBP5, LTK, ATP2A1, CDK2AP1, LTBP3, CALR, CAMK1D, ATP1B2, LRRC17, SCN2A, MPHOSPH9, SRGAP2, FDFT1, UPK3BL1, ARMC10, INTS8, CDC42SE1, MTMR9, BDH2, FNBP4, BCL2, RAB11FIP4, HAUS6, ZNF664, MTRFR, EIF3C, RTEL1, SNUPN, NR1H3, MLLT11, NF1, CCSAP, HERC1, BLK, UBAP2, TUBG2, NUP133, ABO, POLR2J3, PSMC3, NLRC3, SH2B1, MSRA, SKOR1, PIM3, ATXN2L, ITGB6, CKB, PPIA, ZBTB46, ACE, NAPEPLD, NFAT5, FBXL22, NPIPB9, IRS1, CHPF2, GCDH, TP53INP1, EML2, IMP3, RAPSN, MAN2C1, INO80E, CCND2, SNX33, ANKDD1B, INHBB, PELO, ARMS2, PLEKHA1, BHLHE41, CD101, SLC12A8, TIGAR, DCAF16, BECN1, SLC7A7, TREM2, KLHL18, NOTCH2, IL20RA
